Source: Rummagene, which extracts columns of genes from supplementary tables. Genes are given as human symbols even where the study used another organism, and not in the table's order.

Genes (6): IKBKB IKBKG RELA NFKB1 CHUK CA9
Column: Table1.xlsx-Table_S1_Genes_associated_with-Table_S1_Genes_associated_with_eighteen_different_types_of_cell_death_models

Genes (28): BRMS1 STK11 CRYBA1 TSC2 PTRH2 ITGB1 MYBBP1A TFDP1 DAPK2 PIK3CA SIK1 ITGA5 E2F1 PDK4 NOTCH1 BCL2L1 PTK2 BCL2 NTRK2 SRC TLE1 MCL1 ANKRD13C BMF IKBKG MAP3K7 CAV1 CHEK2
Column: Table1.xlsx-Table_S1_Genes_associated_with-Unnamed_1

Genes (876): SELENOS PDCD10 FOXO3 PLA1A MYD88 PSMC3 PRKRA PSMB1 SIGMAR1 CASP3 PIDD1 CASP4 GCLC PRKDC CTNNB1 GATA4 ITPRIP PPP2R1A ERP29 RPS6KB1 IL1RAP TANK ING5 NRP1 PRELID1 PINK1 ID2 TRAP1 SCG2 PTRH2 MAPK3 RAD9A SIK1 INCA1 IRAK3 SMAD9 IL1A TSC2 PLA2G3 TNFRSF1B NDUFS3 MDM2 PLA2G5 ELL3 TAF9 MAP3K5 RTL10 PSME3 PPP1R15A NOS3 DEDD KITLG PRF1 KDR BCL2 DPF2 STK11 PRKACB ADORA1 FST SHISA5 PLCG1 HRAS CUL5 PSMD10 PDK1 PDX1 RAF1 TIMM50 SPI1 ADORA2A CASP8 EYA4 PSMA6 SH2D2A PERP DDIT4 TGFBR1 ZBTB14 CD24 WNT4 SF3B3 PLA2G4B PAWR PDK4 MAP3K14 GSN RRN3 ACVR2B TRADD CTH ATM TMEM109 HSPB1 NFATC2 CD38 TGFB3 TIMP3 RHOT1 ERN2 MAZ NOX1 RTKN2 THBS2 ITGA5 DAB2IP CUL3 PPP3CA PLA2G2E THBS4 DCC BCL2L1 VEGFA CD74 CIB1 RELA ABL1 CWC27 NLE1 ACVR1 EIF2AK3 PPM1F CHUK WWOX SENP1 CREB3 PXN PRKCG PARL PTTG1IP AGTR2 P2RX6 MAPK8IP1 FGG BRCA2 NTRK2 JAK2 HNRNPK CHCHD10 BMP7 RHOV PML BIRC2 ANKRD13C INHBC MLH1 ATP2A1 ENDOD1 UBE4B NR4A2 GDF5 NT5C3A CTSH DEDD2 SEPTIN4 SATB1 EP300 SHH GDNF FGF6 LEFTY1 HTT ROCK1 PSMA3 ARMC10 RIPK1 TXNDC12 HSPA1A BMP5 SMAD2 IL3RA PSEN1 TP73 TNFSF12 RNF41 RFFL RPS7 STK3 CASP9 ARRB2 GPX1 OPA1 ZFYVE9 SMAD7 BAG3 POU4F1 PSMA1 PSMC5 P2RX4 RHOA HIPK1 CASP2 MAP2K2 RNF186 FGFR3 S100A8 PRKCA GSKIP DFFA PLCG2 RAC1 BCL2L11 E2F1 BAG6 RNF34 MIF IL1R1 SMURF1 NODAL DDIT3 TRIM39 DDX47 HIC1 SFRP2 SGMS1 COA8 USP28 SP1 PPIA RBL1 EPHA2 GHRL CSF2RB TMEM14A MAPK11 MAP2K5 PRKAR1B TGFB2 BRMS1 NGF PLA2G2C MAP2K1 PLA2G6 MAPK14 PLSCR3 NFAT5 IFNB1 MYC JMY BMP6 TRIM32 ACVR1B SSTR3 PDK2 E2F5 PRKACA CTTN SKIL APPL1 UNC5B LGALS3 FAM162A SERINC3 BBC3 PPIF LRRK2 RHOT2 SMURF2 TGFBR2 BMPR1A PSMA7 DAP3 UBE2K PPP3R1 TPT1 FADD CASP8AP2 HERPUD1 FBH1 SP100 PARP2 SCRT2 BEX3 MAEL HYAL2 NGFR ACVRL1 CRYBA1 ENDOG TNFRSF25 PSMC1 CHEK2 TMBIM1 PF4 TNFSF10 CUL4A IL19 TNFRSF10D POMP CCAR2 VIM PPP1R13B MAP3K1 NFATC3 PTPN2 CSNK2A1 THBS1 LIMK1 PSMA5 TFAP2A CXCL12 SLC25A4 RRM2B UBQLN1 MCL1 GLRX2 NOTCH1 MAGEA3 RRP8 MAPK12 VDAC2 LTBR PSMB6 PRKCD PTK2 CHP1 PTPMT1 MUC1 STYXL1 PARP1 PSMD11 PSMD8 TRAF1 PXDN PIH1D1 GSDME CD3E PRDX2 AR WDR35 URI1 CRADD PPP3CB TICAM1 PLA2G12B PSMD3 RPS3 SFRP1 FBXW7 ERN1 ROCK2 ATP5IF1 AATF MAPK8IP2 ATF2 NCK1 TP53BP2 BID PSMB8 PELI3 CDC42 PMAIP1 ENO1 TOP1 IFNG ZDHHC3 JUN TP63 TMBIM6 PSMD7 TMEM117 HDAC1 PSMC2 SLK SKP1 BAX RIPK3 HGF PTPN1 IL12A ITGB1 INS SGPL1 CD28 ETFA MYL11 CASP6 PTPRC PYCARD THBS3 PPARD NFKBIA BCL2L14 PIK3CB SHC2 PSMD12 DIABLO MARCHF7 PRKN SRPX APP TRAF7 PHIP TERT INHBB ATF4 PPP2CA NFATC1 OAZ3 COMP MNT HSPA1B SFPQ HINT1 MKNK2 PRKAR2A ITGAM STOML2 RPS27L FAS EXOG MAPKAPK2 YWHAQ SNW1 PPP2R1B FGFR1 YWHAB FASTK GAS2 C5 IRAK1 SYVN1 DAPK3 PSMD6 CLU CD5 EYA3 HIF1A CYLD BIK KRT18 EDA2R BECN1 PSMB9 DDIAS USP25 PSMA2 MAP3K7 MYBBP1A TNF RBX1 SMAD6 PSMB3 PDPK1 CDKN1A CYCS CAPN1 STK25 COL2A1 GSK3B PSMB7 PCGF2 FLCN PPP3R2 PIK3R5 BMP2 RAC2 BIRC6 LGALS12 PDCD5 APAF1 BMI1 LCK METTL21C SPHK1 SMAD5 CD14 BTK BMPR1B NDUFA13 NFE2L2 CDKN2D IFI27L2 HYOU1 MFF IL9 STK24 GABARAP PSME4 ASAH2 GCLM NCOA3 FASN WFS1 FASLG NOG ID4 PCF11 IFI16 FLRT1 IKBKB IKBKE TNFAIP3 FEM1B CTSC SLC25A31 IKBKG DIDO1 PTH MAPK9 PLA2G2A MSH2 PTGIS TPD52L1 PSME1 BRSK2 HRK G0S2 CFLAR PDE3A STK4 FIGNL1 BCL3 ATP2B4 KRAS ID1 FNIP2 PRKX POLB ATP2B2 HIP1R YBX3 NFKB1 NCK2 ARID3B TM2D1 ERO1A ACVR1C BDNF IL3 FYN IVNS1ABP TLR3 MLLT11 SLC25A5 LTBP1 MAPKAPK3 S100A9 CASP10 CYP1B1 PDIA3 TFPT FGB UBB PAK5 SMAD1 LMNB2 HMGB2 PHLDA3 SEM1 SLC25A6 RNH1 ZNF304 SGK3 CCL27 PTEN CIDEB PPP3CC PSMD14 TFDP1 GDF6 PAK2 SMAD3 PLAGL2 ARL6IP5 ACAA2 TNFRSF10C BCL2L10 TRIAP1 ICAM1 TICAM2 CAAP1 GZMB CASP12 PSMB4 PPP2CB UMOD PSMB11 PSMB10 BCLAF1 UACA AEN CDKN2B E2F4 BMPR2 IL33 PLAUR SAP18 PLA2G12A DDX5 BCL10 NTRK1 SLC35F6 VNN1 PARK7 RPS6KB2 TNFRSF12A ZMYND11 PLA2G2F SH3RF1 TLR4 FXN BMP8B CLCN7 PITX2 ANXA6 MUL1 PDCD6 ATP2A3 BOK MAPK13 AMH TOP2A PLA2G4E TNFRSF1A BAK1 FAIM2 TLE1 BMF PSMD2 YWHAE E2F2 GPER1 TNFRSF10A FGA TGFB1 DCN SLFN12 MSX1 IRAK2 PIK3R3 EPO TNFRSF10B FZD9 CHRD CSF2 AMHR2 SGPP1 RNF183 GHITM STX4 ZSWIM2 CHAC1 P2RX7 CCK IL2 TMEM161A PSMC4 ITGA6 CASP5 DAPL1 TYROBP MAPK1 ITPR1 SOD2 IL7 HTRA2 MTOR PSMD4 MAPK8 ACTA1 MPV17L CHP2 PRKAR1A SORT1 BRCA1 SCN2A GSK3A IFI27 DFFB ERBB3 RPL11 PLEKHM1 PLA2G10 GGCT BCL2A1 CDIP1 KDM1A GDF7 CEBPB MAGED1 MOAP1 DEPTOR CEACAM5 RBCK1 INHBA XIAP NKX3-1 NONO BNIP3L POU4F2 ITGAV AKT1 PEA15 PIK3R1 ABO MADD CUL1 P4HB EEF1A1 PIK3R2 ERCC6 BAD SPHK2 HIPK2 ZNF622 SUFU PPP1CA CD244 SIVA1 PRKCB NUPR1 CASP7 SFN SIRT1 MELK TP53 CX3CL1 PTGS2 FSTL1 TLE5 MEIS3 CD27 PRKACG IGF1 NHERF1 PIK3CG BCL2L2 DAPK2 NFATC4 CUL2 CREB3L1 ZC3HC1 TCF7L2 CASP1 RAC3 RET MSH6 ZNF205 CRH CX3CR1 PSMB5 IL1B DAXX IRAK4 PRKAR2B YWHAH TRIB3 PRODH QARS1 KCNMB1 IL20RA TAF9B PSMA4 SERPINE1 AVP CAV1 SPTAN1 PLA2G1B BIRC3 PSME2 TFDP2 ARHGDIB NMT1 HMOX1 FHIT SELENOK BMP8A NOL3 IL6R NUMA1 NME5 PSMC6 HELLS PIK3CA YAP1 DNM1L ID3 GATA1 YWHAZ BCL2L12 PIK3CD PLA2G2D FAIM EEF1E1 MMP9 MAPK7 SIAH1 AKT3 BNIP3 GFRAL CD70 LSR USP47 CRIP1 YWHAG ARHGEF2 QRICH1 PLA2G4A FGF10 TREM2 ZNF385A IFI6 SERPINF2 ITM2C AIFM1 HIP1 RBL2 RB1 RPL26 LEFTY2 ATAD5 PLEKHF1 RB1CC1 IL4 KRT8 TMC8 CD44 TOPORS ZFYVE16 MAL SIAH2 PSMF1 FIS1 FAF1 TMEM102 BCAP31 ATF3 GSTP1 SOD1 CREBBP PIAS4 BAG5 LMNB1 SMAD4 NRAS BDKRB2 BLOC1S2 NF1 SREBF1 PSMD1 STRADB LY96 PSMB2 CSNK2A2 AGT DAP AKT2 SRC RACK1 DAPK1 DBH BMP4 SST DELE1 DDX3X INHBE PSMA8 ACKR3 PSMD13 ZNF385B EYA2 ACVR2A ING2 TRAF2 CFL2 NBN IFI27L1 CEACAM6 XBP1 DYRK2 EIF5A EYA1 NOC2L CSDE1 CAPN2
Column: Table1.xlsx-Table_S1_Genes_associated_with-Unnamed_2

Genes (621): TNFSF11 RAB3GAP1 MAP3K7 PARL RRAGA TFAP2C ATP6V1A NPC1 CYP21A2 VIM KAT2A FBXW7 JAK2 PARK7 KLHL11 ULK3 UBC SH3GLB1 RETREG1 MTCH1 TRAP1 TPCN1 ITPR1 ATP6V1E1 SREBF1 TP53INP1 UBA5 GABARAPL2 AUP1 ULK2 TUBAL3 EPAS1 PYCARD CHMP3 MID2 KLHL3 CDC37 WDR81 WDFY3 WDR24 CPS1 PROK2 PDZD11 EIF4G1 BECN2 TUBB2B CALCOCO2 BCL2L1 FRMD5 LRP5 TUBA1A WDR45 RUNX2 ABL2 STUB1 LGALS8 PRKAG2 IGF1 OSBPL7 PRKAB1 QSOX1 TMEM59 SNRNP70 NUPR1 SESN3 EIF5B SNCA USP10 PIK3CB TMEM39A UCHL1 VPS28 U2AF2 NEDD4 NPAS2 LAMP1 MAPT RUFY4 TRIM22 SLTM MRPL3 PTPN22 EXOC4 CPTP ATP6V1G1 ADRA1A ATG4C PINK1 TUBB6 TRIM6 FZD5 DNPEP ZC3H12A KAT8 LACRT GPSM1 TUBB8 VPS37D SERPINF1 MRPL20 ATG5 USP36 TRIML2 MTCL1 CDH6 WNT10B SRC ATG2A ZNF831 DEPDC5 MTMR9 LRRK2 NRBP2 ATP6V0E1 BMP3 TAB3 DRAM2 NOD1 P2RY13 GSK3B VCP RAB8A BMP1 CHMP4A PRXL2C GABARAP VPS26A PIK3C3 U2AF1 STK11 PGM1 LAMTOR2 NOD2 ZKSCAN4 CDAN1 DAPL1 RAB1B TGFB1 SESN2 FOXO3 CHMP4B PRKAA2 ADRB2 HAX1 NBR1 TEX264 PRKAB2 CTSA LTBP4 TUBA3C ATG4D AKT1S1 PHF23 ATP6V0D1 FUNDC1 RAB12 BECN1 IL10 FEZ2 UBAP1 ORMDL3 EPM2A STING1 PM20D1 CTF1 EFNB2 LAMB1 ACER2 UFL1 SEMA4D PWWP3A PIP4K2A TRAF6 ATG14 IL4 HGF XBP1 TRIM21 SF3B3 GFAP ZNF599 EXOC8 ARPP19 EEF1A1 USP33 UBA52 RUBCN PLIN3 TFEB TUBB4A IFT88 PIK3R2 HCAR2 PDPK1 ATP13A2 MEPE SNX5 TOMM7 FYCO1 CAPN1 CRX TREM2 GABARAPL1 LZTS1 RPTOR ATF6 GAPDH TBC1D14 DAPK1 TUBB2A ATP6V0A1 CASP3 CTTN IKBKG ERCC4 TRIM38 DAPK2 GATA4 VPS26B TMEM150C HBB FLCN NOTCH1 HSP90AA1 ATP6V1G2 SLC17A9 BMP4 RHEB PXK ATP6V0E2 RAB39B REV3L TMEM150B TBC1D12 TRIB3 MLST8 CTSK ZMPSTE24 PYDC1 BNIP3 FGF23 MFN2 MTM1 MFN1 CASP1 KLRF1 DCN ROCK1 BMF FBXO7 ACTL6A SOAT2 TNFRSF11A BHLHE40 CLN3 BAD CDK5 RMC1 POLDIP2 SREBF2 PSAP TMEM39B GBA1 TOMM5 STBD1 RRAGC TIGAR PAFAH1B2 TLR8 HDAC6 TRIM14 WDR6 ATP6V1C1 NRBF2 CETN1 AGER WIPI2 VPS13C EEF1A2 PIP4K2B MAPK10 PLEKHF1 CSNK2A1 TUBA4A MTMR14 ZKSCAN3 ATG3 RRAGD MVB12A ABTB2 TSC2 LGALS9 RNF152 DAPK3 TP53INP2 MT3 LAMTOR3 TRIM65 OPTN TICAM1 RNF41 SCFD1 IFNG BMP5 WAC TOMM40 HSPB1 ZNF416 UBE2N PLIN2 ATG10 MVB12B EMP2 ATG12 TOMM70 ACAT2 MTMR4 BOK HNRNPC ATP6V0B TRIML1 NEK7 BNIP3L UBQLN1 ZNF554 SLC26A11 NR1D2 BHLHE41 KEAP1 FOXK1 RAB33A GAL3ST3 SESN1 CPZ UBQLN2 PIM2 MAPK15 ABL1 PTH LRSAM1 GPR137 TUBA4B TPCN2 IRF4 RAB33B ATP6V1B2 DRAM1 CTHRC1 TBC1D5 TUBA3E VDAC1 RIPK2 IFT20 UBQLN4 PDK1 MAPK8 ATG101 HTT PIP4K2C VPS35 POLR3A TSPO LAMP3 CISD2 UFC1 GOLGA2 LAMTOR1 MTCL2 MOCS2 TOMM20 IFI16 PGAM5 PER1 CLEC16A PLK2 BMAL1 PLK3 RTF2 TUBA8 IL10RA USP13 CRY1 PCNT SQSTM1 UVRAG BCL2L11 FOXK2 UFM1 PRKN SOS1 VPS37C ST8SIA4 LARP1 FUCA2 TOP2A DEPP1 NCOA4 WASHC1 BMP6 ATG4A LEP GUK1 RUVBL1 UBB KRABD3 DDIT3 HTRA2 HMGB1 SIRT2 DYNLL2 EIF2AK4 PIK3C2A SH3BP4 ATP6V1H TRIM34 TRIM13 RNF5 CAPNS1 PIKFYVE HSF1 RPL28 ATP6V0A2 CHRD WIPI1 EIF4G2 EXOC7 TRIM68 KERA TSG101 KAT5 ATG9A NLRP6 ATG2B BMPR2 PHB2 SMCR8 HSPB8 VMP1 AMBRA1 VPS13D MTCL3 SPTLC2 RELL1 LST1 SNX6 RRAGB C9orf72 GALNT2 SVIP USP32 RIMS2 DPY30 GSK3A KLHL22 ATM SCOC CNN1 DYNC1I1 WNT16 DIRAS1 DYNC1LI2 CHMP4C TUBB1 RAB3GAP2 LCOR TP53 SUPT5H PLEKHG2 MAP1LC3B CHMP6 VPS37A HSP90AB1 DYNC1LI1 PJVK RORB IL6 LAMP2 BAG3 IRGM CSF1 TOMM6 ATG16L1 ELAPOR1 SMAD1 MTMR3 MAPK3 TNFRSF11B ENTREP3 ERN1 TUBB3 PLEKHM1 PRKD1 ZBTB17 ARL13B LEPR WNT5A USP30 PRKAG1 PIK3CA STAT3 NPRL2 MTOR CSNK2A2 DYNLL1 GPR137B HERC1 TUBB8B USP9Y IAPP EP300 FOXO1 WBP11 FEZ1 KDM4A INS UBE2V1 ATG4B TLK2 DAP ATP6V1B1 ATP6V1C2 ATG7 TBK1 ATP6V1D CAMKK2 PRKACA MTERF3 HTR2B ARHGAP4 MAP1LC3A TMEM150A TOMM22 WDR41 MCL1 CALCA BCL2 WDR45B DNM1L ATP6V0D2 HUWE1 CLOCK AKT1 MET CLU SOST SMG1 RB1CC1 VPS37B PIK3R4 CSNK2B HIF1A PGK1 CHMP7 RASIP1 EXOC1 ULK1 TUBB4B SEC22B IL3 LAMTOR5 SMAD4 PEX5 SEMA3A WDR75 SLC38A9 DEPTOR HSPA8 RAB7A BMP2 CFTR ATP6V1E2 LAMTOR4 RETREG3 NFATC1 TAB2 TBC1D25 LETM2 MEFV SMAD5 ATG9B SP7 TRIM27 RPS27A TRIM5 DKK1 TRIM8 HMOX1 SIRT1 KIF25 FBXL2 SPTLC1 PRKAG3 SMAD9 RAB5A SYNPO2 RAB20 FTH1 DYNC1I2 TUBA3D ZDHHC8 TUBA1B ATG13 MTDH RALB TSC1 SNX32 MTMR8 TUBA1C ATP6V0C DYNC1H1 CDK5R1 MFSD8 CHMP2A FTL CHMP2B DHRSX DDRGK1 ATP5IF1 MAP1LC3C PRKAA1 KDR
Column: Table1.xlsx-Table_S1_Genes_associated_with-Unnamed_3

Genes (1780): BRD2 SH2D4A PEX11B MORC3 TNFAIP1 HSP90AB1 ID3 UBR7 TGFBI MYLK MEF2D FAM53C POLR1B SLC38A2 ISOC2 RHOBTB3 TCEA1 ENC1 NDUFAF7 CSTF3 MRPS11 PGRMC1 ZNF395 CDH3 PTHLH FNTA PWP2 NCOA6 UBXN8 PSG2 SLC18A1 CCSER2 CD40 ST3GAL4 ATP5ME VAT1 TRIAP1 WIPF2 MARCKSL1 MYL9 BRWD1 ZNF512B HPGD SPSB1 IVD HMBOX1 HAUS6 SRF ELK4 ABHD14A SIM2 FABP4 SOS2 HIVEP1 CDK10 ELK1 PKNOX1 STBD1 HTT SOCS6 MDH2 PEX12 FOXL2 ACBD3 LHFPL2 AKAP12 EXOG MCM8 DOK4 KIFC1 TJP1 KLF9 ZNF174 WDR5B LZTS3 C3orf52 NFRKB RRAS2 NOTCH1 IL13RA2 TEX261 TIMM8B TMEM223 CLCF1 MBNL2 MGST2 C6orf89 PSMB10 PSMB9 LRP8 PTDSS1 PTBP2 GAREM1 ZSCAN5A FKTN PXMP4 STC2 TRIM33 GALNT2 B3GNT2 SLC6A6 OASL MAP3K5 PLCXD1 WTAP MMP13 ZNF282 GTPBP2 TFF2 YWHAH GALNT10 RGS4 SIK3 ARHGDIA IKBKG CNOT4 AGBL5 IL24 SIX1 NPC1 JRK DHODH ANXA1 GNB1 MLH1 GOLPH3 RGS2 HDAC5 ADO SLC38A7 SLC5A6 EN1 CMC4 SWAP70 AP3B2 BTN2A1 IGFBP1 PIGF ASTE1 MED22 CCND1 MCM3 THBD SLC35B3 RAB11FIP1 DHX8 RABGAP1 ZBED8 PLPP1 CCNE1 RNF38 KDM4B MAP1S BACH1 CDC20 PHLDA1 CHUK MARK3 LIF TVP23B NDUFB7 BRIP1 ATP11A DNMT3B GSE1 MSRB2 POLR3K RAB7A COX16 NFIX GON4L ATP1B2 NCOA1 SYNC H2AX CYCS ORC6 HADH TSC1 ETV3 NREP PRRC2B CNN2 SLC25A12 PTGS1 CUX1 WDCP FAM169A DOLK RRAGA DHRS3 TUG1 TAF10 TARDBP KCNK1 SOX9 ALDH1B1 LAMTOR3 GLRX5 CHKA SPRY2 SPAG9 GPR137B MEF2A EXOSC4 SLC39A8 RIPK2 SLC38A1 PIGO RRM2 NDUFA3 MAP4K3 NRF1 ARHGEF2 PNN KIF20A ZNF254 ZBTB4 DAG1 ARL8B RPS6KA5 ARMCX3 CDK2 ADCY8 PAQR4 CISD1 TEAD1 SLFN12 KIAA1549L SOD2 ELL ITSN2 POU2F1 CTSC MTM1 CCN2 N4BP2L2 PSG9 SPC25 ZNF16 APP TICAM1 ARHGAP12 HEXIM1 LIPA RNFT2 IL11 HERC4 CYP24A1 HOXA10 ZNF557 ZDHHC3 GPNMB UBE2H HILPDA MLXIP SNX16 TFPI ITGA6 HNRNPC ITCH DEPDC1B GSTP1 CLCN6 ZFP36 SF3B3 ORC3 ATP4A HSF1 RSF1 BAG5 B3GAT3 BARD1 SLC39A14 CSNK1G2 HUS1 EBP EIF5A2 ARAP2 DEAF1 COPS7B XBP1 ARHGEF3 RTL10 TJAP1 ALG6 CCN1 RTL6 YPEL5 CDK19 DDAH2 CEP112 OSTF1 LDOC1 KLF12 PDE10A OSGIN1 SFPQ RPL10 SAT1 IL9 FN1 RAD1 MLF1 HNF1B HOOK2 ERO1A HSPA6 MANSC1 TBL1X SEPHS1 RB1CC1 PPL NUDT6 MAP1LC3B STXBP3 ATP1A3 HCFC1R1 HMOX1 MXD4 DKK1 UBE2C GM2A BDNF FGFR1 MCAT FEM1C FRS2 XPA IP6K1 COL17A1 GTF3C2 ERBB2 EFEMP1 ATP6V0E2 PORCN PRDM4 GMFB TUBA1A DCUN1D2 TGFBR2 CELF1 FNTB BDH2 TASP1 WBP4 PTBP3 TREX1 TSPO STK24 SERPINB2 MREG GALNT14 PTPN18 CENPS CBLB CGRRF1 ZBTB43 LAGE3 CDKN2AIP NFKBIA ZCCHC14 WDR19 GMEB1 PCSK6 WRN RHBDF1 R3HCC1L MMAB PGPEP1 ACOT13 TOP2A ZNF365 POR FOXD1 ADRB2 CFLAR PPP2R2D SDC2 MMP10 RSAD2 SYNPO KLHL24 TIPARP CTSL HOPX PRIM1 ABI1 POLM SYP PSEN1 TSPAN31 TMCO6 RHOB KIF3C MAP3K2 TNFRSF11B ATP6V1C1 SOCS1 NCOR2 SYK NDEL1 IGFBP2 HOXD1 SOD1 EML4 CXCL8 UFM1 HELLS SEC24A PER1 RAD51C FERMT1 VCPKMT PSMD3 NR2F1 GLB1 TXNL4B B4GALT6 CCDC15 BAG3 CTNNBIP1 PALLD CCNT1 YRDC BLOC1S1 GDF15 ORC5 ATP2A2 OPTN PLEKHO2 GPAA1 ZEB2 CLK4 F2RL1 TMCC1 ARID4B CCNL2 GPR161 FNBP4 ITGAL RCAN3 PARD6A OAZ1 PER2 PIK3CA ZMYM3 PIP4K2B TP53BP2 SEC24D MDFIC TSG101 ERLIN2 CCDC28B RAB5A ATP7A GABBR1 CDKN1C VCAM1 CBR3 RPA2 HBEGF NEU1 CNNM4 TTC33 IBTK TBC1D15 DEPTOR PCNX1 CCNL1 RAB27A BCL7C AMOTL2 SLC1A4 RPA3 PIMREG IL15 LMNB2 SLCO4A1 CSTF2T CALU THTPA KPNB1 SHMT1 NCF2 ATP1B1 ATP2B1 GJD3 PPP1R7 NFKB1 TMX4 ABHD5 HYAL2 NMB LYST TMX1 MT1X SNRNP25 CCNG2 KIN PAGR1 IL6R JAG1 FGFR4 RESF1 ATP8B3 CDC6 ARHGAP45 LRIG2 NEK2 DARS2 INHBB PGAP3 RAB22A ATP2C1 FBXO31 KITLG ARHGDIB TFPI2 STAM GCLC BRD1 GPRC5A RGS17 PTRH2 RCAN1 MYO9A PGAP2 ELOF1 ITGB5 PHF3 BAX RFC5 PLCL2 SMOX EIF3A ERCC4 ERCC5 SLC6A8 CCNK CHAC1 RFC4 CHPF2 CTTN ZNF507 PMPCA PLCD1 DFFB STK10 RAB40B FMO1 ITGB3 PPAN INTS5 CDK1 BRF2 SNX6 MAFG C1orf216 SAXO6 BHLHE40 SLC4A7 TMED5 RAD9A COQ10B NME2 RAC1 GJC1 KANK1 CA6 SLC33A1 TNF TSPAN1 GTF2B SETD2 RARB TLE4 PRRC1 AFF4 ATF7IP LRIF1 EGLN2 WAPL TUSC2 HEY1 BMP2 TMEM109 TPP1 C11orf71 M6PR ATP8A1 ZNF93 BCL2A1 HDDC2 ERBB4 CUL7 ANP32A CADM1 SMTN TMEM14A BLCAP MTF1 PLEKHB2 TCF7L2 ATP1A1 DSE APBA2 HIVEP2 DCP1A ARHGEF7 FOS SNN TLR4 ACP6 BPGM NFIL3 MPZL2 PARP2 ENSA MAP2K4 LMNB1 LGALS3 ARSJ FLOT1 UBAP1 PWWP3A KLF4 POGLUT2 P4HA2 MED13L PTPRN2 PCYOX1L B4GAT1 HSPB1 OSER1 PIGN AKR1C1 EZR MKLN1 MKI67 NXF1 CSNK1G1 LANCL1 BSCL2 TMF1 GMEB2 TACSTD2 TRAM2 MFHAS1 GOLGA2 UGCG KDM5B ISG15 NQO1 PPOX AURKA PITX1 AP1S1 TRIM25 FBXO38 CDH11 RTN2 ANAPC13 RMND5A FDXR EHMT2 SMURF2 TM7SF3 ADAM17 PLEKHM1 CEPT1 SETMAR ACVR2A PRMT7 GPI STX3 PLGRKT DHRS1 GPR176 KLF11 CEBPD EFHD2 CNKSR1 MYT1 NUP58 BAD CXCL2 FASTK TAF1C FBXO9 CDC42EP3 IFRD2 CNIH3 ADNP2 MAPK14 PI4K2A POLA2 PON2 NDUFS6 ABCC5 MAP3K1 AP3S2 BIRC5 KDM6A PIM1 ICAM1 ABCA1 ZBTB14 ATP11C EFEMP2 MKNK2 COA1 DUSP12 ERMP1 DDR2 ZNF22 HSPBAP1 SCAND1 GOLGA5 CDH2 TP53 ATF1 KLF5 BNIP3 LAPTM5 ZNF143 HSPA4L FXR1 ACD SLF2 NFAT5 NIPBL ADAM10 MAP4K2 ADH7 CDCA4 ALDH5A1 PER3 FKBP4 TSC2 NEDD4L ADAMTS3 SIRT7 ATP2B3 RNF6 IL1A TXNRD1 KIF2A ASS1 UQCR10 RXRB SNIP1 PDCD4 ZC3H7A GK CTNS TGM2 CDC42 PNISR ETFB FA2H TSC22D2 GCLM PLK3 XIAP WWC1 EZH1 PLK1 KLF6 HOXA1 VEGFA LIPT1 MYBL2 PLAGL2 FOCAD SRSF8 CAV2 ATP12A USP13 CARD10 CASP2 ACTB TXN2 RIPOR1 DERA UBE2A SOAT2 SETD5 SPSB3 ZFP36L2 RBM48 TBC1D17 REL HMOX2 ZC2HC1A SYF2 MRPL24 KMT2B DBF4 SPPL2A NRGN YLPM1 C9orf40 DCTN4 MT1H FOSL2 CBY1 N4BP2L1 ELF1 MPC1 ADAT1 FEM1B NR2F6 CXXC1 RRAGC EIF5 NR1D2 ZBTB40 ZFP36L1 CHIC2 TIMM8A SENP6 CAPN2 ITGA2 ZNF394 TRIM23 FIRRM DET1 EPS8L2 UBE2B CD47 CHORDC1 PPIC GMPR2 WDR47 MCM6 HOXB7 SZRD1 TPR VIM YBX3 SGCB RBM8A SMCO4 HEMK2 IL13RA1 MID2 RHOD ITGB8 ERLIN1 RBL2 IVNS1ABP ADORA1 CDKN2B THUMPD2 CDC25A POGLUT1 ZMYM5 SKIL TMEM160 BAHD1 ZFHX4 APOL1 DPY19L1 PPP2CB ETS1 RRAGD TOX4 CTH MRTFA MAU2 TMSB15B NRAS WDR7 LONP1 THAP10 SMC5 IST1 ATP7B PNPLA4 MRPL40 APC GGPS1 WNT5A NT5C3A HSPA4 STX1A ZNF473 ATP10A RPS6KB2 ZNF212 JMJD6 OSBPL2 VSIG2 EEF2KMT TXNRD2 SMAD4 PHTF1 KDM2A AURKB ANKRD12 CDK17 PLK2 GNPDA1 CDK9 NMU ART4 ARPP19 KDM4A CDC7 DCTPP1 NPIPA1 LARP4 AKAP9 TPM4 SGPL1 LCK MAPK8 ENDOD1 KDM3A USPL1 AP3M2 RSAD1 PXMP2 SLC12A7 MAP4K5 POP5 MTMR3 SLC30A5 VCL ARIH1 KIF15 GGCX RPL7A MRPL34 RBM25 CDC45 SPTLC2 SRSF7 PTGS2 PAIP1 BRCC3 TANC2 EIF2B1 CDR2 GTF2H1 NFYA PRG2 TADA3 CSNK2A2 GPRC5B DDIT4 ZNF91 AP2A2 ELP5 CXCL3 HGFAC CCNJ VANGL1 FTH1 THAP11 CCNT2 EREG TRIB1 CYP1B1 DYRK3 IL3 POLR1A SLC7A5 AGPAT1 RAB29 SLC2A3 COL3A1 EML3 STX5 NRBF2 DAAM1 POLE2 MXI1 ARF3 MBP NUDT19 GCC1 RFC3 TTBK2 AKAP8L ITGB4 CNPY2 AKR1C3 SERPINH1 COL4A1 PSPH SLC16A7 PFKFB3 RNF19B AREG NME3 PTCD2 INPP5E IRS2 FANCL BTD EIF3L PRKCD UGDH TRADD UBTF CLTB EZH2 ATF2 KCTD14 QSOX1 MPHOSPH9 HSPA2 RLF UPF3B DUT MAP2K6 ARFGEF2 SHTN1 MLLT11 CHST2 CTDSPL BNIP3L PLIN2 ZNF274 ANXA10 ATP1A2 ADAMTS5 TMEM177 PKD1 TUBA1B PGRMC2 SPTSSA GNB2 LOXL2 SIRT1 TMSB10 BIN3 GOLGA4 RNF103 WDFY3 PTX3 RAB6A PDCD5 PGF ZMIZ1 GABPA OSBPL3 SRC TSPAN4 BAZ2A PHB1 HINFP MCM10 JPT2 ATXN10 MAP2K3 GADD45A ATP10D PSG4 RAD17 LEF1 RIT1 ATP6V0A2 CHTOP EEF1AKMT3 JUND CDR2L CCND2 ATP8B1 SMARCD2 GINS2 DHX34 RNH1 TOR3A CAMTA2 TGIF2 WSB1 RRAD UBXN7 DPM3 BMP4 KIZ RNMT BAZ2B ARL5A ELOVL6 GPX2 AHI1 RABGGTB RELN TIMM10 AP1AR TBC1D2 SUB1 HCRT ATP9B USP1 CDKN2C MAP2K5 TMEM39A HERPUD1 ADCY7 PRDM10 USP36 CREB1 ATP9A NFATC1 ELOA ANKFY1 AK2 INHBA CSF2 ZNF426 SLC17A5 FOXJ3 MKRN1 HSF2 ENTREP1 TCF20 F11R CREBBP PGM3 CDCA7 RSRC2 TTLL12 ATP11B MCM4 HSD17B10 PDSS1 STK3 TOB1 CITED2 HHEX TXNIP PLA2G4A TUBB MEGF9 PMAIP1 LCMT2 RABGEF1 TRIM16 RORA PHF1 EEIG1 GALNT6 ARFGAP3 UBQLN2 FYN RALGAPB MAP3K14 LYSET ACVR1 PLAU DCAF8 SENP5 PSME3 COMT SREK1 STAG2 IKBKB SEC24B CDKN2D EIF6 BCL2 SMIM29 EIF1 ZNF84 AADAC GABARAPL1 IGFBP3 ZNF140 RBM39 KHNYN PRRG4 IGF2BP3 DNPH1 ETS2 FGFBP1 VCAN COPS2 DENND4C TLE1 CDCA3 MTMR1 SNU13 TRIM13 NEIL3 PIAS4 BTN3A1 NUDT1 LIN37 GBP1 RAC2 PLA2R1 DUSP1 EMC9 ATP4B CDC25C MRPL18 RAD54B CLDN11 NLK RSL1D1 MSX1 GSK3B GABBR2 HECA IRF1 GINS4 ATG14 FGF2 IL18 ZNF83 CLCN3 NUMB HGF INTS9 METTL18 RIOK3 RND3 CD55 ADCY3 NTHL1 APEX2 BAK1 CALD1 STX8 RWDD2A UAP1L1 CLU ORC4 ANKRD10 TTC17 GSTT2 CKLF BCS1L PSRC1 TNFRSF1A TFDP2 UPF2 RASAL2 RALGDS KIF18B SCG5 ZC3HAV1 DUSP10 HINT1 RGL1 SLC30A1 ITGA5 HOXA9 TSC22D1 PPARG ATP2B2 ING1 PDYN TCTA GATC SOS1 PMP22 TRAF2 ISOC1 SECISBP2L GEMIN4 MED17 IRF4 PMS1 BCL2L1 IRF7 HSPA1B DIO2 KLF10 CDKN1A FBXO5 CDYL DLGAP4 ANTXR1 TCF7L1 KANK2 RIDA SMURF1 ZC3H12A GMNN POLR2I RHOF MLPH CAPNS1 ZNF165 CRADD CHEK1 TERF1 CLK1 ATRIP ATF4 ZNF202 OSBP ORC2 F2R KDM6B ATP1B3 DMTF1 CDK8 CRIM1 NR2C2 NUDT4 PUM1 PIGK LCP1 AP5Z1 CCN3 LOX STK17B AMPD3 UBE2D1 WIPI1 DHFR EFNB1 HK2 FBXL18 POLD1 SF1 ANAPC15 PPP1R3C IER3 ALG8 AMPH RABEP1 ICAM3 DPM2 PKP4 EXO1 FARSA ARMCX2 SFSWAP ATP2B4 AMD1 CCL2 HNRNPA2B1 SH3D19 ZKSCAN5 ALDH3B2 ID1 RBM38 MRPL36 ATP2A3 HDAC1 VPS4B FECH NHP2 IQCC ATP5MC1 FICD NFE2L2 IFIT5 RP2 SOCS4 PLA2G15 SLC38A6 LARP6 SLC6A4 AXIN1 ZHX2 PAFAH1B1 RAB8B NGF CBLL1 GLRX MCM2 GFPT1 USP18 MECP2 NSMAF THYN1 GDNF FAM86B1 PDZD2 SLK VPS37B MCL1 DTYMK SP2 KHDRBS1 ITSN1 ITGB6 RB1 TAF9 RRS1 NF2 ATP6V1B2 CORO1A FAS EIF4E FXYD2 LTA GAK ZDHHC4 CLN5 BSDC1 MRPL57 IL6ST ILRUN TBC1D2B ITGA7 TRMO PLEKHF1 APPBP2 PIK3R2 LCOR FAM13A CTPS1 FTL HMBS BEX3 TRIM14 CCDC28A MAFF ZBTB25 IRS1 PPP1R8 STX10 RELA FPGT LYN SCGB1D1 CPE CCND3 FAM8A1 TAGLN HBP1 FANCF AHSA1 MEAK7 DYNC1LI1 TRIB3 ULK1 TRIM36 RIPK1 ATRN SLC25A11 CSDE1 CD302 CTNNB1 PRR16 HRAS OGA BRAF MPPE1 CYTH2 MTHFD2 AKAP17A HJURP RNF44 RAB9A SMAD1 MAPK7 KLHL27 ZHX3 PDE4DIP TUBB2A GPATCH8 PAX8 UTRN CCDC93 LOXL1 ZFX TCTN3 CCDC85B ATP2C2 KMT2D DOK1 SLC7A11 RMDN3 CCDC68 MCCC2 GEMIN6 DUSP5 IQCB1 EIF2AK3 DDIT3 WFS1 BRD4 GOLPH3L EDN1 TGFB2 ARID3B HSP90AA1 JUN PGP MYC AZI2 LRP6 CREBZF BDH1 STAT6 PRKD2 IGF1R PIGC JMJD1C CDK5 PYCR3 TMEM80 CSTF1 MBTPS2 CASK PDLIM5 PTP4A1 RPL13A GPATCH3 SLC25A36 INSR CPT1A PPARD UBR2 MYCBP IRF9 CCNF MCM5 SLC43A3 RPL38 ATP8A2 PPP2R5B LSS POMP PUDP ZSCAN31 CDKL3 MELTF TP53I11 RASSF1 CTNND1 GUF1 SYNGR3 ST3GAL6 TSEN2 PRSS23 ATR SLC18A2 ENDOG TNS3 FHOD1 PPP1R15A ZYX CLIP2 FJX1 IP6K2 TOPORS ZNF442 TTPAL SRGN CTCF SLC37A4 PNRC1 TLR2 IKZF5 DBI RPS6KC1 SOX7 GLIPR1 SERPINE1 INSL3 PSG7 NCOR1 PPM1F NDUFA7 ABHD3 ZNF239 MRPS34 HSPE1 JADE1 IFI16 SLC26A2 SSX2IP ATP10B SIK1 HSPH1 POLR2L EXTL2 EGR1 NNMT ARPC1B LMBR1L E2F1 RFC2 GOLGB1 TNFSF9 BUB1 GRB10 HSPA13 GTF2IRD1 LYPD3 IGFBP5 LCAT ZNF277 ACVR1B MMP1 N4BP1 ARMCX6 SORBS1 TGDS CENPI C6orf120 MEIS2 FUT4 NRG1 SLC3A2 NCOA3 ICMT KCNH4 DAXX GEM NHLRC2 DST TOB2 MMP11 RPA1 MAT2A SERINC1 CLN6 FASN RELB HIPK3 S100A1 SNRPE GPBP1L1 SPINT2 WDR48 LSM2 ABL2 BTN2A2 PPIF FUCA1 SDHAF3 CPAP THBS1 MAP3K9 ATF3 SELENBP1 PELO TCEAL9 SERP1 PRDX2 UGGT2 HSPD1 EHD3 RGS7 ATP8B4 BRAP NLRP3 SAC3D1 SURF2 RAB38 ACSL5 RETREG2 CSNK2A1 EPHA2 USB1 IL6 AGO3 PSMD12 FBXL12 SLC25A38 NID1 DYNLL1 IMP3 CYB5A BTG1 UPP1 DAPK1 UNG ADAM12 CIRSR ROR1 ERG28 FANCA BTN3A3 PCDH7 PJA2 KLF3 BET1 PRDX4 VOPP1 TTLL4 HMGA1 ATXN3 PSG1 SLC25A20 PDGFB UCP2 SBNO1 NME7 MTUS1 BOLA1 FZD7 TNPO2 NUBPL TRMT2B CDH15 GPR3 RANBP6 SPARC ZNF24 TYW2 MIA2 DHRS11 WAC SLC31A2 HES1 MCM7 FGD6 AHR UTP25 CUL3 AK1 ZNF112 NUP50 PSG6 CEBPB TCF3 SYNJ2BP SLC25A15 TRAF6 SPIDR UROS UTP3 HRH1 COL4A2 COA4 ABTB2 ATP1A4 RYBP SQSTM1 SMARCD3 PYCARD LYPD1 MRPS14 PPP2R2A ZBTB18 GPR107 CDKN3 EBAG9 CLDN14 HIC2 NFE2L1 ORC1 LUC7L CCR1 WDR77 LRRC8E UBL3 PPP3CA TM7SF2 ATP2A1 FZD1 SKP2 CBFA2T2 SRSF11 PPP1CA RHOQ TSPYL2 LBH BMP1 FGF13 WDR76 RCBTB1 TBCA MTPAP NDRG1 CEBPG NR5A1 HS1BP3 FBN1 MALL EID1 RABIF ZNF354A TANK GCHFR EP300
Column: Table1.xlsx-Table_S1_Genes_associated_with-Unnamed_4

Genes (71): CYP1A1 MT2A NFE2L2 RIPK3 SLC11A2 MT1G STEAP2 MMGT1 RIPK1 GCSH FAS MT1E AOC1 COX19 AQP1 FASLG ABCB6 SCO2 CP MTF1 CCDC22 SCO1 FDX1 PDHB MT1B LIPT1 APP SNCA STEAP4 MLKL XIAP SLC31A1 HEPHL1 FKBP4 PRND DLD MT1X MT1H MT1F ATP7B CUTC LIAS MT1A PDHA1 BACE1 MT4 CDKN2A COMMD1 FADD SLC31A2 BECN1 ATP7A ARF1 PRNP MT3 GLS MAP1LC3A DAXX DLAT TNF HEPH PARK7 COX17 STEAP3 AQP2 MT1M HSF1 TLR3 ATOX1 MT1HL1 ANKRD9
Column: Table1.xlsx-Table_S1_Genes_associated_with-Unnamed_5

Genes (15): FLNB PDLIM1 TLN1 CD2AP CAPZB MYL6 ACTN4 FLT3LG ACTB IQGAP1 MYH9 DSTN MYH10 INF2 SLC7A11
Column: Table1.xlsx-Table_S1_Genes_associated_with-Unnamed_6

Genes (11): RNF146 CDC42 BECN1 RUBCN CYBB MYH14 ATG5 UVRAG CDH1 RHOA ATG7
Column: Table1.xlsx-Table_S1_Genes_associated_with-Unnamed_7

Genes (732): CST7 PPP1R12A AP5S1 MYCT1 BCAT2 HFE IQCK PDXK HEMK1 HEATR3 HIF1A DALRD3 ZHX3 RPL29 SQLE ZNF473 SH3BGR HNRNPM SAT1 METTL14 KIF22 LCE2C CLN5 DCAF10 SGSM2 FBXW7 TOR2A PEX6 SIVA1 PANX1 LGALS1 ALOX12B SUPT7L MID2 BTG1 NQO1 OSTF1 GLB1 CLASRP MED22 MRPL23 HMCES CYP2E1 TAF12 AQP3 NTHL1 MTCH1 ZEB1 MTAP NRAS ARNT PIEZO1 ENDOD1 MID1 SLC35A3 GGA3 RRBP1 HMGB1 SLC39A8 ALOX5AP CCDC28B EEF1E1 NNT EIF1 A1CF CGAS ACSL6 SRSF7 PIK3CA WIPI2 CYGB PGM3 ZNF571 SLC7A11 NFE2L2 VDAC3 SMG7 MAP7 ATM AIF1 CAMKK2 MAOA PSRC1 CHAC1 SAP30L EGLN2 PAQR4 TSC1 FTMT GADD45G SFI1 ULK2 PTEN FAM89B ST3GAL2 GLTP NCOA4 AIFM2 USP11 EIF3M BICD1 EDAR IL10RB MAX DMBT1 RSRC1 GID4 SLC7A8 WWTR1 PCIF1 HILPDA TTPA XRCC2 PTGS2 MYCN SRPK2 NCOR2 MDM2 NUDT6 C1orf50 MFN2 TCF3 CTSG MTERF1 HOOK1 BAX GPR153 ATG13 ATF3 TCF7L1 AIMP2 RBM25 BECN1 YY1AP1 UBFD1 TPD52 ZNF669 MLLT1 BPHL LONP1 OSBPL9 SH3D19 TADA2A CLTRN IGLL1 MTDH NMU KCTD15 CYTH2 DDIT3 ASMTL MAPKAPK2 TNFAIP3 IRGQ PAQR3 HSBP1 CYP4F8 ZNF93 TDG IDO1 DUOX2 RMND5B FOXO4 RPL10L ARFRP1 ACYP2 ZFYVE26 TADA3 GCLC IKBKE NCOR1 INF2 COL2A1 ACACA MAPK14 ACO1 RPL7 PCBP1 RAB2A PEA15 MICA GALT IER3IP1 RAB4A NUDT3 KANK1 TMSB15A PSG9 RPL28 EPAS1 NDRG3 CYB5R1 FLII JUN PEX10 TFRC ENPP4 PHKA2 ZNF589 RPL18A SECISBP2L PRKAA2 APOM PGLS PIGN WIPI1 ARR3 KDM4B CUL5 BAP1 REG3A TGFBR1 GOSR2 TMPRSS6 AZI2 KLF2 MX2 MTMR12 TAC3 PRG2 GSK3B ATF4 YPEL1 DDR2 INTS2 CTH C10orf88 F13A1 GLS2 CPA2 TBC1D8 KDM6B CLCN7 CHP1 EEF1D TOGARAM1 MMD CPT1A NUDT2 SDAD1 SMAD7 BMP7 AGPS LPCAT3 BRCA2 MED14 SLC39A7 CIAO1 PEBP1 ACSL5 UBE2Z GCLM DPP4 UTP20 IL6 PEX2 ERN1 CDKN2A NT5M ZNF614 LAMTOR2 HSPB1 ATG3 VGF SNCA CYBB PAM16 HTR4 REX1BD DCLRE1C KIZ MAP1LC3B ACP5 SLC39A4 CDC5L RPAP1 ANK1 PSPH EPHB4 PSAP MAP3K14 LIFR DST TMCO6 PEX3 MAPK9 CTSB ZNF133 CISD1 PNPLA4 OBSL1 GAS7 GJA1 MS4A1 MIB1 WNK1 AURKB FDFT1 ZNF33B SLC11A2 CIRBP POLR2D CYP1A2 APOLD1 CYFIP2 SLC11A1 ATG16L1 PLK1 MXD1 FMO5 ARG2 TLR4 MMRN1 TMPRSS15 TAF1A PLEKHM1 RET DCTN4 ECPAS TREX1 SSBP2 TRIM52 KDM5C ZMYM4 TIMP1 GIMAP5 RPL27A CDCA3 ZC2HC1A CD82 NR1D1 SLC1A5 NFS1 DPH5 ERCC4 PHF8 DCUN1D2 SUN1 GPR12 ZNF91 POM121L12 WIZ HPX GSS ZNF250 C6orf62 INSIG1 RHOB MYO15B GSTM4 VDAC2 PNO1 TWF2 SEL1L3 SUMO3 UNC5B CIDEB PCGF2 NME3 CCL15 IL1B TMEM120B ACSF2 TNFRSF14 NOX5 DDX39B KRIT1 TRAF3IP3 BLOC1S1 PURA GSN RASGRP2 PTH2R CS ALOX5 ADAM22 EMC2 DUOX1 BTD C1orf54 ZDHHC18 BACH1 SMAD3 KRAS ERAP1 ULK1 CRYAB RMND1 CCDC6 ITGA4 ZNF177 PICALM RC3H2 RFC5 PXDN DIAPH2 SNX5 WEE1 ZNF318 TOR1AIP1 PRKCA ATG4D TFR2 ZNF43 USE1 PPIA ELAVL1 AQP5 SAT2 ARIH2 LMBR1L PLPPR3 ADAMTS12 KEAP1 G6PD SYNE3 PITPNC1 SLC39A14 ACADSB EIF5B MAPK3 PRKAA1 MS4A2 MR1 ACSL4 ZNF394 FAM13A ZNF232 AMN BNIP3 MDM4 YAP1 AHDC1 RPL8 GRK4 ADAM23 RPL14 DTX4 FLT3 LYRM1 RBMS1 BRD7 TRIB3 SLC3A2 GABARAPL2 HRAS ZNF117 CLDN10 CARS1 LGMN IFT27 ABCC1 YTHDC2 XRCC4 NDE1 DCTN3 PHF21A NME5 ATP5IF1 ZNF492 NR2C1 TP53 DBR1 ALOX15 NOX4 MT2A DHX29 ORAI2 TPM4 CBS ZNF74 DAO NDRG1 CTSK GSTZ1 TBC1D9B AOC1 NOCT MT1G LPIN1 AHCTF1 CFL1 CPEB1 TF ANO6 STEAP3 RAB27A AKR1C2 BRD2 WHR1 SLC49A3 CDC42 PGD SGF29 KLHL20 RPS6KA2 HSPD1 GCH1 CDV3 HK1 HDDC3 FEM1B GRIA3 SIRT3 HMGCR MYB POLR2F HAMP CHMP6 ARHGEF10 COL8A2 UGGT2 SNX4 COQ2 TAX1BP1 GPX4 EGR1 AEBP2 WWC1 SKAP2 NR1D2 EGFR EFNB3 RPS28 THAP4 ACTR2 CP SIRT1 IFNG MTERF4 PSIP1 PTPN6 PRNP MXRA8 FTL TSR1 ZNF451 PPARG TRIOBP SMPD1 ACVR1B SENP2 CLEC1B SLC24A3 TNFRSF25 USP34 CANX PRRC2C PCBP2 ADM RPL18 IDH1 SNRPE ZNF142 CDC27 SRR AKR1C3 CFLAR ATG7 TSPAN5 HYI SLC40A1 MAPK8 SPATA7 TBK1 TXNRD1 PTCRA MYO9B AGPAT3 TMEM254 MCL1 GABARAPL1 ATG5 RANBP17 FAR1 FBXO9 AOAH KCNN1 KDM5A RPS3A POR FADS2 ALOX12 DIS3 HSPA9 GBF1 MAP4 MICU1 VWF SUPT6H IL27RA SLC25A28 WARS2 FANCD2 MCM3AP RAPGEF2 PAFAH1B2 DRC8 TBXA2R MYLIP NOX3 HMOX1 RIPOR2 CASP4 LIG3 MIB2 PEX1 KMT2D MFSD11 MPO PGRMC1 DESI1 FGFR1 PIK3R3 CHST5 DLD USP7 ARL4D ATPAF2 TRAM1 OR1F1 RDX ZNF16 MTHFS ICA1 LPIN2 PEX12 LYRM2 CEBPG ELOVL5 RHOBTB1 SCYL3 PHKG2 TRIM46 SOCS1 PROM2 CKB KLHL5 HPS4 ACSL1 ELANE CDKN1C NFYA MAP1LC3A TAFAZZIN DOCK1 NOTCH2 BRPF1 DTWD1 COX4I2 PPBP TRIM21 FTH1 INTS3 OSGIN2 TENT4A TUBAL3 FBXL4 EML3 MAGT1 TRIM26 MPG AKR1C1 LGALS8 ACSL3 DCAF7 ZNF248 CAPN3 MAP3K11 TMEM8B NOX1 WDR45 ACSM3 AQP8 TIMM9 ISG15 CIRSR TGFB1 LCN2 CHMP5 ALOXE3 SCP2 GPAT4 ITPKC RECQL MXD4 SLC38A1 THRA SMG9 FADS1 QSOX1 ZNF32 ID2 GLP1R UPF1 AHR UBE2D4 ABCA5 CD44 MAPK1 SCMH1 RNF40 ANXA3 PPIP5K1 RAD1 IREB2 MAP1LC3C TAF9B LONP2 ASF1A ALOX15B TMEM160 ATP8B1 DPEP1 ZCCHC24 EBP CELSR2 GOT1 TMEM134 CALR H2AX CDO1 MIOX CAPZB FKBP11 BID ATP5MC3 ACACB OTUB1 SDHAF1 AP4S1 STING1
Column: Table1.xlsx-Table_S1_Genes_associated_with-Unnamed_8

Paper: PMC11578999 (part 1 of 2)
